Gene lists read by software from the paper's tables and supplementary files (Rummagene). Names were converted to human gene symbols, whatever the organism studied; row order is not kept.

Genes (142): ABCE1, ALYREF, ANP32B, ATAD2, ATP1B3, ATP5MC1, ATP5MC3, BZW2, C1QBP, CALR, CCDC86, CCL5, CCND2, CCT2, CD160, CD3D, CDC25A, CDC6, CDK6, CENPV, CFH, CHAF1A, CHCHD7, CHEK1, CLSPN, CRTAM, CSE1L, CYCS, DDX21, DHFR, DHRS2, DKC1, DNAJC9, DTL, DUT, EBNA1BP2, EIF1AX, EIF5A, EIF5B, ENO1, EPRS1, FABP5, FAM111B, FBL, FEN1, FKBP4, FRAS1, GINS2, GINS4, GNL3, GPAT3, GPD2, H2AZ1, HAT1, HELLS, HMGA1, HMGB1, HSP90AA1, HSP90AB1, HSPA8, HSPD1, HSPE1, IARS1, KLRD1, KPNB1, LDHA, LDHB, LYN, MAD2L1, MCM2, MCM3, MCM4, MCM5, MCM6, MCM7, MIS18A, MRPL15, MYC, NAP1L1, NIFK, NME1, NOLC1, NOP56, NOP58, NPM1, NSMAF, NUCLEOLIN, ODC1, PA2G4, PAICS, PCLAF, PCNA, PNP, POLE3, PPA1, PPIF, PRDX1, PRDX3, PRKDC, PSAT1, PSTK, PTMA, RAN, RANBP1, RCC1, RPS20, RRM1, RRM2, SAMD1, SKP2, SLC16A1, SLC1A5, SLC25A5, SLC29A1, SLC7A5, SLFN5, SLIRP, SNU13, SRSF7, SSBP1, TCEA1, TFRC, TGS1, TMEM97, TPI1, TTLL12, TUFM, TXN, TXNIP, TYMS, UBE2T, UNG, USP1, VDAC3, WDR3, WDR43, WDR76, YBX1, YWHAE, ZFP36L1, ZMAT3, ZWINT
Column: mmc1.pdf-0-GeneName

Genes (83): ALOX5AP, ARL6IP1, ASPM, AURKA, AURKB, BCAT1, CBLB, CCL3, CCL4, CCL4L2, CCNB1, CCNB2, CCT4, CDCA7L, CDCA8, CDH17, CDKN2D, CENPA, CENPE, CFHR1, CHI3L2, COTL1, CX3CR1, DDIT4, DNAJC2, DPYD, DYNC2H1, EOMES, FCER1G, FGFBP2, GGCT, GTSE1, GZMB, GZMH, GZMK, H1-10, H4C3, HJURP, HK2, HMGN5, HMMR, HNRNPA2B1, HSP90B1, HSPA5, IFI6, KIF11, KIF14, KIF20A, KIFC1, KLF12, KLF6, KNL1, LYST, MCM10, NEK2, NUCB2, ORC1, PLK1, POLR3G, PRR11, PTGER4, PTGES3, PTMS, RBBP8, RFC3, RPL22L1, SAPCD2, SGO2, SNRPG, SUPT16H, SYNE2, TEX19, TIMM10, TIMM21, TOX, TPX2, TSC22D3, TSR1, UBALD2, UBE2C, UBXN2B, UTRN, XCL2
Column: mmc1.pdf-1-NOC3L

Genes (47): ACTB, ANP32B, ATAD2, BIRC5, CCL5, CDCA8, CENPF, CKS1B, DEK, DHFR, DUT, GAPDH, H2AZ1, HMGB1, HMGB2, HMGN2, HMMR, HNRNPA2B1, HSP90AA1, HSPA8, KIF14, KIFC1, LDHA, MCM2, MCM3, MKI67, NCAPG, NUCKS1, PCLAF, PCNA, PPIA, PRR11, PTMA, RAN, RRM2, SMC2, SMC4, STMN1, TOP2A, TPI1, TPX2, TUBA1B, TUBB, TYMS, UBE2C, YBX1, ZWINT
Column: mmc1.pdf-2-Gene_Name

Genes (47): ALYREF, ANP32E, ASF1B, ASPM, AURKB, CALR, CCNA2, CCNB1, CDC20, CDCA5, CDK1, CENPE, CEP55, CHEK1, CKS2, CYCS, DNAJC9, DTL, ENO1, FABP5, FAM111B, FBXO5, FEN1, FOXM1, H4C3, HSP90AB1, HSPD1, KIF20B, NCAPD2, NME1, NPM1, NUCLEOLIN, NUSAP1, PA2G4, PAICS, POLE3, PTGES3, RANBP1, RRM1, SGO2, SLC25A5, SPC25, TK1, TUBA1C, TUBB4B, TXNIP, UBE2S
Column: mmc1.pdf-3-TMPO

Genes (48): ACTG1, AURKA, BRCA1, BUB1, BUB1B, CCT4, CDCA2, CDCA3, CIP2A, CLSPN, DLGAP5, DNAJB1, EIF5A, EXO1, FANCI, HAT1, HELLS, HJURP, HSP90B1, HSPA1B, HSPA5, HSPH1, KIF18B, KNL1, LDHB, MAD2L1, MCM10, MCM4, MCM5, MCM7, MIS18A, NUCB2, PLK1, PLK4, PRKDC, PTTG1, RACGAP1, RBBP8, SLC29A1, SNRPG, TACC3, TFRC, UBE2T, USP1, VIM, WDR76, YWHAE, ZMAT3
Column: mmc1.pdf-4-PKM

Genes (47): ABCE1, ATP5MC3, CALM2, CCDC34, CCT2, CHAF1A, CKAP2, CKAP2L, CKAP5, CNN2, COTL1, CSE1L, ESPL1, FKBP4, H2AX, KIF15, KIF23, KIF2C, KIF4A, KLRD1, KNSTRN, KPNA2, MANF, MT2A, NAP1L1, NCAPD3, NCAPH, NDC80, NUF2, ODC1, PARPBP, PNP, PRDX3, RFC3, SKA2, SKP2, SLFN5, SLIRP, SPAG5, SPDL1, SRSF7, SSBP1, TMEM97, TTK, TUFM, TXN, VDAC3
Column: mmc1.pdf-5-KPNB1

Genes (46): ACOT7, ARHGAP11A, ATP1B3, BRIP1, BZW2, CCNB2, CD160, CDC6, CDH17, CDK2AP2, CENPA, CENPV, CEP152, DDX21, DEPDC1, DEPDC1B, DKC1, ECT2, EIF1AX, EZH2, GEN1, GGCT, GINS2, GTSE1, HMGA1, HSPE1, IGFBP7, KIF11, KIF18A, KIF20A, LSM5, MCM6, NEK2, NOLC1, NOP58, ORC6, PBK, PPA1, PPIF, RAD21, SGO1, SNU13, SUPT16H, TTLL12, WDR43, ZFP36L1
Column: mmc1.pdf-6-EIF5B

Genes (44): ALOX5AP, ANLN, ARL6IP1, ATP5MC1, BRCA2, CCL4L2, CCNF, CDC25A, CDC45, CDCA4, CDKN3, CGAS, CHCHD7, CX3CR1, DBF4, DIAPH3, DNAJC2, EPRS1, FBL, FCRL6, FGFBP2, GINS4, GNL3, H2AC6, HMGN5, IARS1, LGALS1, LYST, NIFK, NOC3L, PRDX1, PSAT1, RAD51AP1, RCC1, SAMD1, SAPCD2, SATB1, SFPQ, SLC16A1, SLC1A5, TCEA1, TGS1, TIMM10, TPM4
Column: mmc1.pdf-7-NOP56

Genes (43): ACTA2, ANKRD12, ATAD5, BCAT1, C1QBP, CAMK2D, CCDC86, CENPU, CEP85L, CREBRF, CRTAM, DDIT4, DPYD, DUSP1, DYNC2H1, EBNA1BP2, FOS, GZMH, GZMK, HDAC9, JUN, KLF12, KLF6, KRT86, MEF2C, MRPL15, NFKBIA, ORC1, PDGFD, POLR3G, PRSS23, RIF1, RPL22L1, RPS20, SLC7A5, SPTBN1, SYNE2, TIMM21, TNIK, TROAP, UNG, UTRN, VAV3
Column: mmc1.pdf-8-PSRC1

Genes (56): ADARB1, AHNAK, ALAS1, ANXA1, APOL4, BUB1, CEBPB, CENPF, CSF1, EPHA1, GCLM, HEMK1, HERPUD1, HSPA5, IFNG, IFRD1, IL1RN, IL9R, INSIG1, IPCEF1, IRF8, KDM7A, KLHL6, LDLRAD4, LHX4, LPIN1, MGAT1, MSC, MTMR10, MXI1, MYO5B, NCBP3, NFILZ, NIBAN1, PDE4DIP, PRDM1, PRUNE2, PTPN20, RAB3GAP1, RAB8B, RARA, RBM38, RIPOR2, SAMD9L, SELPLG, SKI, SKIL, SLC48A1, SLC7A11, TAGLN, TEX19, TFRC, TRAF4, ZBTB21, ZNF276, ZNRF1
Column: mmc1.pdf-9-GeneName

Genes (53): APLF, CA5B, CCL3, CCR7, CD69, CHURC1-FNTB, CRMP1, DDIT3, DUSP6, DYNC2H1, ERMAP, ETV1, FCMR, GLIPR2, GPR3, H2AC6, HIC1, HIVEP3, HS3ST3B1, ID3, IKBIP, IL2RA, INAVA, ITGA1, ITGA6, KIAA0513, LOC112694756, MSH5, MXD4, NCAM2, NCOR2, NR1D1, OSGIN1, PBXIP1, PER1, PITPNM2, PLAU, PLOD2, PTGDR, QSOX1, SERPINE1, SLA, SLC66A1, SMAD3, SORL1, SPRED1, SPTA1, TERT, TSC22D3, TSPAN18, TVP23C-CDRT4, XCL1, ZYG11B
Column: mmc1.pdf-10-RGS1

Genes (30): C11orf42, CCL18, CCL3L3, CCL4, CLBA1, CYB5R1, EGR1, ERMN, FGD2, FUT7, GALNT4, H2BC11, H2BC4, KLF2, LHB, LST1, LY75-CD302, MINAR1, NOS1AP, PHLDA1, PLAAT3, PLSCR3, RAB27B, RPS10-NUDT3, SENP3, SLC25A35, SLFNL1, SNTG1, TIGD4, TRDN
Column: mmc1.pdf-11-C3orf18

Genes (53): ADARB1, ANXA1, APOL4, CCR7, CDRT4, CEBPB, CENPF, CSF1, DUSP6, DYNC2H1, EPHA1, FRMD4B, GABARAPL1, GCLM, HDAC9, HIC1, IL1RN, IL9R, INAVA, IPCEF1, IRF8, KDM7A, KIAA0513, KLHL6, LDLRAD4, MGAT1, MSC, MTMR10, MYO5B, NFILZ, NIBAN1, OASL, PBXIP1, PDE4DIP, PITPNM2, PLAU, PLEC, PTPN20, QSOX1, RAB3GAP1, RIPOR2, SELPLG, SKI, SKIL, SLAMF8, SLC48A1, SLC7A11, TFRC, TNFAIP8, TSC22D3, TVP23C-CDRT4, UTP14C, ZNRF1
Column: mmc1.pdf-12-GeneName

Genes (44): AHNAK, CARD19, CCL18, CCL3, CRMP1, DDIT3, DENND2D, DNAH10, FCMR, GLIPR2, GPR3, HIVEP3, ID3, IFNG, ITGA1, ITGA6, ITGAX, KLF2, KLHL24, MAP1A, MFSD11, MXD4, MXI1, MYB, NCAM2, NOS1AP, OSGIN1, PLOD2, POU2F2, PTGDR, PTPN6, RBM38, SERPINE1, SLA, SPTA1, STBD1, TERT, TNFSF13, TRANK1, TSPAN18, UACA, XCL1, ZSWIM1, ZSWIM4
Column: mmc1.pdf-13-ATRIP-TREX1

Genes (16): CABYR, CCL3L3, CCL4, CEP112, CHURC1-FNTB, EGR1, FUT7, GALNT4, LY75-CD302, RAB27B, RAB43, RPL17-C18orf32, RPS10-NUDT3, SLC35E4, TRAT1, TRD
Column: mmc1.pdf-14-ERMN

Genes (103): ACSM3, ADD1, APOA4, ATG13, BCKDK, BLMH, BRD3, BUB1, BUB1B, BUB3, CAPRIN1, CASP1, CCDC137, CCT2, CD44, CDK4, CENPE, CHEK1, COQ5, CPSF6, CSTB, CYP4V2, DDT, DDX39B, EIF3I, EIF5, FAM111B, FECH, FNTA, FTH1, FTL, GNAI3, GOT2, GSK3A, GSN, HLA-B, HLTF, HSPA8, IFNGR1, IGFALS, IL32, IREB2, JAK1, KDM5A, KIF20A, KNOP1, KPNA2, LRSAM1, LSM11, MARCHF6, MRE11, MRPL23, MRPS22, MSMO1, NCR3, NDUFS6, NDUFV2, NSFL1C, NUCB1, ODR4, PAFAH1B2, PGLYRP2, PIM1, POLD1, POLD3, POLE2, PPAT, PPIG, PPP1CA, PRIM2, PRMT3, PRPF4, PSMA5, PSMD14, R3HDM1, RFWD3, RNF121, SDHA, SDHB, SEC24B, SEPTIN7, SERPING1, SLC16A1, SLC5A3, SOD1, STK38, SUPT5H, TF, TFRC, TGS1, TIMP1, TMA7, TMPO, TPI1, UBE2V2, UGCG, UQCRQ, USO1, VAPB, VPS26A, WDR91, WIZ, ZFP36L2
Column: mmc1.pdf-15-Genes

Genes (69): ABCF3, ACTG1, ANP32B, APOBEC3C, ASF1A, BAHD1, BICD1, BIN2, BRIP1, BTBD9, CDC23, CEP250, CIAO3, CNOT8, CUEDC2, DOCK9, DPH1, DYNC1LI1, ELP3, FANCD2, GOPC, GPN2, HACD3, HSH2D, ITM2B, KCMF1, KDM2A, KDM3B, KLF13, KLHDC4, LCMT1, LRRC8D, LTAP1, MRPS18C, MRPS23, MTG2, NDFIP1, NUDCD1, NUDT16L1, NUF2, NUSAP1, PAIP2, PANK2, PLCL2, PPIL3, RABGAP1, RAP2C, SDHAF2, SERINC1, SH3BP5L, SHOC2, SLC25A39, SMARCE1, SPRYD4, SYT11, TEX19, TMED9, TMEM109, TMEM43, TMEM59, TPX2, TRMT112, TSLIG2, TTC21B, TUBGCP5, UNC45A, VPS29, YTHDC1, YTHDF3
Column: mmc1.pdf-16-CYB5R4

Paper: PMC12210300
